Source: Rummagene, which extracts columns of genes from supplementary tables. Genes are given as human symbols even where the study used another organism, and not in the table's order.

Genes (324): A1BG, A1CF, ACTR3, ADAM10, ADARB2, ADK, AFG1L, AGK, AGPAT3, AJAP1, ALG14, AMPH, ANKFN1, ANXA4, ARHGAP20, ARHGEF38, ARMC10, ARPC5, ARPP21, ASB18, ASCC3, ATF7, ATF7IP, ATG2A, ATP1B1, BLMH, BMPR2, BPY2, BPY2B, BPY2C, BRF1, BRWD3, C21orf58, C2CD2L, C4orf33, C5AR2, CACNA1B, CADM2, CAPRIN2, CAPZA1, CATSPERT, CBX5, CCDC50, CCDC89, CCSER1, CD276, CD59, CDH6, CDK20, CDKL2, CELF1, CERS1, CERS6, CETN3, CLDN16, CLN8, CLOCK, CMBL, CNOT6L, CNR2, COL19A1, CRTAM, CSTF2T, CTSC, DCAF12, DCAF12L2, DCAF4L1, DCDC2, DCLK1, DCP2, DEF8, DGKH, DLL1, DMTN, DNAJC10, DST, DTD2, DUOX2, DYNLT3, EDIL3, EDNRA, EHD1, EIF2A, EPB41L2, EPHA5, EPHB2, ERC1, ERMAP, FAM120C, FAM76B, FBXL20, FBXO3, FEN1, FLYWCH1, FOSL2, FRYL, FZD10, GCSAML, GIMAP4, GJC1, GLS2, GNAZ, GNG2, GOLPH3L, GPATCH2, GRIK1, GRIN2A, GRM1, GRSF1, HACD2, HAUS2, HERPUD1, HOXC10, HS2ST1, HSPA9, HTR2C, HYOU1, IDE, IGSF9B, IRAG1, JADE3, KCNJ15, KCNJ6, KCNN1, KCNQ5, KCTD10, KCTD15, KIAA1958, KIAA2013, KIDINS220, KLHL24, KMT5B, KPRP, KRTAP6-1, LARGE1, LARP1, LCOR, LDOC1, LGI2, LIN7C, LNPK, LRCH3, LRP6, LSS, LY75, LY75-CD302, LYPD6, MAGI3, MAP7D3, MAPK1, MAPK9, MAPT, MATCAP2, MBNL3, MCU, MED23, MEF2C, MFN2, MGAT4C, MPDZ, MR1, MRE11, MRPL22, MRPS23, MRPS33, MRPS35, MRRF, MSL3, MTARC1, MTCL2, MYNN, MYO10, MYO1E, MYOCD, NELL2, NEXMIF, NHEJ1, NMUR2, NOP9, NOTCH2NLA, NOTCH2NLB, NOX5, NR1D2, NR2C2, NRG3, NSD3, NUFIP1, NYAP2, OGFOD3, ONECUT2, OR4M1, PAIP2B, PAWR, PCMT1, PCSK6, PDE1C, PDE7A, PDK1, PDRG1, PDYN, PDZK1, PGAP1, PGR, PIK3C3, PKIB, PLEKHA8, PLEKHM1, POLR1A, POLR1F, PPARA, PPP1R26, PPP2R5E, PRDM10, PRKAB2, PRKCB, PROSER1, PRP4K, PTOV1, QTMAN, RAB11FIP2, RAB1B, RABEP1, RALGPS1, RAP2C, RAPGEF1, RBM33, RBMXL1, RCOR3, RNF141, RNF213, RPA1, RPS6KA6, RRAGC, RRP15, RTL5, SDR16C5, SEMA5B, SETBP1, SFT2D2, SGIP1, SHC3, SHOX, SKP1, SLC24A3, SLC35B4, SLC38A1, SLC38A2, SLC39A9, SLC4A4, SLC5A12, SLC8A3, SLCO2A1, SLITRK4, SMAD4, SMAD5, SMURF1, SNX14, SNX30, SOD2, SOSTDC1, SOX13, SPRYD7, SPSB4, ST6GAL2, ST8SIA5, STAT5B, STOX2, SYNRG, SYT16, TCAF1, TDP1, THAP11, TIFA, TLK2, TM9SF3, TMC6, TMCC1, TMEM132B, TMEM170A, TMEM187, TMEM40, TMEM41B, TMTC1, TNFSF4, TNRC6B, TP53, TRIM72, TRIQK, TSC22D3, TSHZ2, TSPAN17, TSPAN5, TTC39A, TUFT1, UBE2W, UBFD1, UCMA, UPF2, USP14, VASH1, VIRMA, VKORC1L1, VOPP1, VPS35, WASHC2A, XNDC1N, XRN1, YTHDC1, YTHDF3, ZBED11, ZBTB9, ZC2HC1B, ZDHHC2, ZDHHC3, ZNF141, ZNF148, ZNF326, ZNF396, ZNF451, ZNF555, ZNF563, ZNF569, ZNF587, ZNF778
Column: Table_4.xlsx-3_prime-Supplementary_Table_S4_Target_genes_of_down-regulated_miRNAs_in_HS_POST_vs_HS_PRE_3_prime_binding_site

Genes (35): BZW1, CEP57, CFL2, CHST5, CTNS, DAOA, DCC, DYNLT5, LDLRAD4, MAGI2, MAML2, NDUFA5, NTF3, NTHL1, OR10J1, OR2C3, OR4F3, POTEE, POU4F2, PPP1R17, PSMA6, RASAL2, REEP3, REEP4, S100A4, SCML1, SERPINA10, SMARCAD1, SMPD4, SPOCK3, TPTE2, UFD1, VPS53, ZNF608, ZNF630
Column: Table_4.xlsx-5_prime-Supplementary_Table_S4_Target_genes_of_down-regulated_miRNAs_in_HS_POST_vs_HS_PRE_5_prime_binding_site

Genes (354): AASDH, ABCB10, ABCB9, ABL2, ACOT7, ACOX1, ACTR3, ADAM22, ADH7, ADPRM, AGAP3, AHCY, AMIGO2, ANGPTL3, ANKLE2, AOC2, APC2, ARHGAP32, ARMC10, ARMC3, ARMC8, AS3MT, ASNSD1, ASZ1, ATAD2, ATP10D, ATP2B1, AXDND1, BAZ1A, BCL9, BECN1, BIRC3, BLTP1, BTBD7, BTN2A2, C4orf54, CA12, CACNA1B, CACNA1F, CARNS1, CATSPERT, CCAR1, CCNB3, CD163, CD163L1, CD36, CD6, CDC14B, CDC42EP2, CDH18, CDH4, CDK5RAP1, CEP97, CES1, CFAP100, CFAP70, CLCN3, CLEC12A, CLIC5, CNOT4, COCH, COL11A2, COQ10A, CORO1C, CPAP, CPB2, CRTC3, CSDE1, CSF1R, CTDSPL2, CTNNA1, CTNS, DCPS, DENND5B, DGKI, DHRS1, DHRS3, DHX29, DHX33, DLGAP5, DNAAF6, DNAH10, DNAH11, DNAH6, DPP8, DTX3L, DUSP18, EBLN1, EDRF1, EGFLAM, EHMT2, ELF4, ELP1, EML2, ENTPD1, EOGT, EPG5, EREG, ESR2, EVI5, EYS, FAM171A1, FAM234B, FAT1, FBXO10, FBXW7, FGA, FMO2, FOLH1, FOXO3, FRY, FYB1, FYB2, FYCO1, GATAD2B, GLT8D2, GPAM, GPR153, GREB1L, GRID2, GRID2IP, HCRTR2, HEATR3, HEPACAM2, HERC2, HEXD, HHIP, HLA-DRB1, HNF4G, HSF2BP, HUS1B, HUWE1, IFI27, IFI27L2, IFT52, IGSF11, IHO1, INPP5F, KANK4, KCNA10, KCNH5, KCNMA1, KDM4E, KLF12, KRT31, KRT33A, KRT34, KRT36, LCORL, LGSN, LIAS, LMAN1, LRRC9, MACF1, MADD, MAP2, MCF2L2, MCMBP, MED1, MED13, MED23, METAP2, MFSD8, MLXIPL, MMP26, MND1, MPPE1, MTR, MTSS1, MTTP, MYL1, MYOM2, NAA11, NAA16, NECAP1, NELL2, NEURL4, NLGN1, NLRP2, NOL8, NOS1, NPFFR2, NR1D2, NRAS, NRXN2, NT5C3B, NUP98, NXPE3, OBSCN, OCA2, OR14A16, OR2A2, OR2A25, OR2A4, OR2A7, OR2J1, OR51L1, OR5AC2, OSGIN2, OXGR1, P2RX6, PCCA, PCDH15, PCM1, PDCD11, PDE4DIP, PDE8A, PDP2, PDZD7, PER3, PHF20L1, PHKG2, PIGG, PIK3C2B, PLAG1, PLEK, PLEKHM1, PLIN4, PLOD2, PMEL, POGZ, POLR1C, POLRMT, PPFIA2, PPFIBP1, PPM1A, PPP1CB, PPP3CB, PPP6C, PRAM1, PRKAA1, PROKR2, PRP4K, PRPF40B, PRUNE2, PSMD12, PTGER1, PTPRZ1, PUM3, QRFPR, RAB7B, RACGAP1, RAD1, RALGAPA1, RANBP2, RAPGEF5, RASA4, RASA4B, RBFOX2, RBM45, RDH11, RESF1, REV1, RIBC1, RIOX2, RNF139, RORA, RPE, RPEL1, RPS6, RTP5, RTTN, RYR2, SACS, SALL2, SARAF, SCAI, SCML1, SEC63, SEMA6B, SETDB1, SGPP1, SLC10A1, SLC12A1, SLC12A6, SLC25A24, SLC29A3, SLC2A2, SLC6A8, SLC8A1, SLCO1B3-SLCO1B7, SMC3, SNX13, SOCS6, SORCS2, SOS1, SPATA18, SPATA31H1, SPTB, ST3GAL6, STAT6, STIL, STT3B, SUGP2, SUPT20HL1, SUPT20HL2, SUPT3H, SVIL, SYDE2, TAF7L, TCF4, TEPSIN, TIMELESS, TJP1, TLN2, TMCC3, TMEM126B, TMEM161B, TMEM168, TMEM245, TMEM253, TMEM260, TMEM267, TMEM39A, TMEM41A, TMEM8B, TMPRSS2, TNC, TNFRSF10C, TRAF3, TRPM2, TSSK4, TTN, TYSND1, UBP1, UBR5, UBR7, USF1, USP21, USP25, UTP4, VIT, VPS13A, VPS53, VTN, WNK3, YEATS2, ZBED8, ZCCHC7, ZEB1, ZFAND1, ZFP69, ZFPM2, ZFR2, ZFYVE27, ZMYM3, ZNF106, ZNF155, ZNF318, ZNF333, ZNF451, ZNF780B, ZNF805, ZZZ3
Column: Table_4.xlsx-CDS-Supplementary_Table_S4_Target_genes_of_down-regulated_miRNAs_in_HS_POST_vs_HS_PRE_CDS_binding_site

Paper: PMC12827092
